Paper: PMC9967286
Source: Rummagene, which extracts columns of genes from supplementary tables. Genes are given as human symbols even where the study used another organism, and not in the table's order.

Column: ijerph-20-03234.nxml--Numbering_1
Caption: Department category and Numbering in ADB-MRIOS19S20S21S22S23S24S25S26S27S28S29S30S31S32S33S34S35
Genes (12): RPS28, RPS21, FAU, RPS20, RPS26, RPS27, RPS25, RPS29, HTR1E, RPS23, RPS19, RPS24
